Gene lists read by software from the paper's tables and supplementary files (Rummagene). Names were converted to human gene symbols, whatever the organism studied; row order is not kept.

Genes (8): HSP90B1 CSNK1A1 HSP90AA1 SLC25A5 RPS3A RPL18 RCN1 TMEM14B
Column: 1471-2148-12-128.nxml--Parent
Caption: existence of retrogene introns. First, we collected information from the UCSC Genome Browser database [**1**]  Nine human retrogenes that gained introns investigated in this studyTMEM14BRPS3ARCN1HSP90B1HSP90AA1RPL18SLC25A5CSNK1A1

Paper: PMC3565874
